Gene lists read by software from the paper's tables and supplementary files (Rummagene). Names were converted to human gene symbols, whatever the organism studied; row order is not kept.

Genes (13): ALK, CD2, CD4, CD5, CD7, CD8A, FUT4, PAX5, PTPRC, SDC1, SPN, TIA1, TNFRSF8
Column: CRIM.HEMATOLOGY2013-386147.nxml--Immunostains
Caption: for exceptions, the transcription factor PAX-5 (Figure 1). The IHC pattern is summarized in **Table 1**  The comparison of immunophenotype between the anaplastic large cell lymphoma-like area and conventional diffuse large B-cell lymphoma areaCD20CD79aKappaLambdaPAX-5CD45CD43CD2CD3CD4CD5CD7CD8TIA-1EBV-EBEREBV-LMPCD30CD15CD138ALK

Paper: PMC3662176
